Gene lists read by software from the paper's tables and supplementary files (Rummagene). Names were converted to human gene symbols, whatever the organism studied; row order is not kept.

Genes (6): RPS4Y1, DDX3Y, UTY, EIF1AY, DAZ1, KDM5D
Column: 1471-2148-12-150-S2.pdf-1-NCBI_name; 1471-2148-12-150-S2.pdf-1-Gene_name
Caption: of routine veterinary examinations of captive gibbons. We used high-quality genomic DNA samples from **2**  Additional file 2Supplementary Tables S1 to S4. This file includes the information of gibbon samples, primer sequences and PCR conditions used in the present study. The list of GenBank IDs for outgroup sequences and newly obtained sequences of gibbons is also included  Click here for file

Paper: PMC3444420
